Paper: PMC3293133
Source: Rummagene, which extracts columns of genes from supplementary tables. Genes are given as human symbols even where the study used another organism, and not in the table's order.

Column: fnmol-05-00021.nxml--Human_gene_name
Caption: K2P channels were initially cataloged by their biophysical attributes, pharmacology, or physiological regulators. K2P**1**  The nomenclature of K2P channelsKCNK1KCNK2KCNK3KCNK4KCNK9KCNK10KCNK18
Genes (7): KCNK4, KCNK9, KCNK18, KCNK3, KCNK2, KCNK1, KCNK10
